Paper: PMC10931604
Source: Rummagene, which extracts columns of genes from supplementary tables. Genes are given as human symbols even where the study used another organism, and not in the table's order.

Column: ijms-25-02638.nxml-Table_2-Gene
Genes (6): APOC4, C1RL, FGD6, LBP, MCAM, PIK3CB
